Gene lists read by software from the paper's tables and supplementary files (Rummagene). Names were converted to human gene symbols, whatever the organism studied; row order is not kept.

Genes (7): CCR7, CD4, CD68, FOXP3, GATA3, PTPRC, TBX21
Column: NRR-16-1836.nxml--Antigen
Caption: **Additional Table 1**  Information of antibodies used in immunohistofluorescenceCD11bCD45CD68FOXP3CD4GATA3T-betRORγ (t)Arg1CCR7Rat IgG (H+L)RabbitIgG (H+L)

Paper: PMC8328782
